Paper: PMC11495262
Source: Rummagene, which extracts columns of genes from supplementary tables. Genes are given as human symbols even where the study used another organism, and not in the table's order.

Column: IMM-168-420.nxml-TABLE_2-Gene
Genes (9): BRD8, ARAP2, SMC1A, ACTN1, LAMB1, ZNF587, TSC22D1, COL12A1, WNK1
